Paper: PMC9160230
Gene lists read by software from the paper's tables and supplementary files (Rummagene). Names were converted to human gene symbols, whatever the organism studied; row order is not kept.

Column: Table_2.xlsx-S2_3_-_Muts_HP_vs_other_sites-Hugo_Symbol
Caption: flanking the sgRNA binding/Cas9 cut sites and subsequently using Sanger sequencing and NGS ( **Supplementary Data 2.4**)  Click here for additional data file
Genes (19): CASP8, CDKN2A, ERBB2, ERBB3, FBXW7, FGFR2, FGFR3, HRAS, KMT2C, KRAS, NF1, NOTCH1, NRAS, PIK3CA, PIK3R1, PTEN, RB1, SMAD4, TP53

Column: Table_1.xlsx-S1_1_Gene_lists_and_datasets-Significantly_mutated_genes_analyzed_in_the_MUW_dataset
Caption: when needed. A list of probe designs used for individual samples is provided in **Supplementary Data 1.2**  Click here for additional data file
Genes (37): ARID1A, ARID2, BAP1, CASP8, CDKN2A, DDX3X, EP300, ERBB2, ERBB3, FAT1, FBXW7, FGFR2, FGFR3, HECW1, HRAS, KAT6A, KDM6A, KMT2C, KMT2D, KRAS, MED1, NF1, NFE2L2, NOTCH1, NRAS, NSD1, PIK3CA, PIK3R1, PTEN, RB1, RIMS2, RIPK4, SMAD4, SMARCA4, SYNE1, TGFBR2, TP53

Column: Table_1.xlsx-S1_1_Gene_lists_and_datasets-Significantly_mutated_genes_common_to_all_datasets; Table_3.xlsx-S3_6-_combined_HPV-_datasets-Hugo_Symbol
Caption: when needed. A list of probe designs used for individual samples is provided in **Supplementary Data 1.2**  Click here for additional data file
Genes (18): CASP8, CDKN2A, ERBB2, ERBB3, FBXW7, FGFR2, FGFR3, HRAS, KRAS, NF1, NOTCH1, NRAS, PIK3CA, PIK3R1, PTEN, RB1, SMAD4, TP53

Column: Table_3.xlsx-S3_1-_Pathogenic_muts_in_MUW_DS-Hugo_Symbol
Caption: used to aid final variant classification. Complete lists of classified variants are available in **Supplementary Data 3**  Click here for additional data file
Genes (32): ARID1A, ARID2, BAP1, CASP8, CDKN2A, DDX3X, EP300, ERBB2, ERBB3, FAT1, FBXW7, FGFR3, HECW1, HRAS, KAT6A, KDM6A, KMT2C, KMT2D, NF1, NFE2L2, NOTCH1, NSD1, PIK3CA, PTEN, RB1, RIMS2, RIPK4, SMAD4, SMARCA4, SYNE1, TGFBR2, TP53

Column: Table_3.xlsx-S3_3-actionable_muts-CNV_MUW_DS-Hugo_Symbol
Caption: used to aid final variant classification. Complete lists of classified variants are available in **Supplementary Data 3**  Click here for additional data file
Genes (15): ARID1A, BAP1, BRCA1, BRCA2, CDKN2A, CHEK2, FAT1, FGFR3, HRAS, KDM6A, PIK3CA, PMS2, PTEN, PTPN11, RECQL

Column: Table_3.xlsx-S3_3-actionable_muts-CNV_MUW_DS-Gene
Caption: used to aid final variant classification. Complete lists of classified variants are available in **Supplementary Data 3**  Click here for additional data file
Genes (15): BAP1, BRCA2, CCND1, CDKN2A, CHEK2, EGFR, ERBB2, FAT1, FGFR1, KRAS, MET, NF1, PIK3CA, PMS2, PTEN

Column: Table_3.xlsx-S3_4-FaDu_mutation_summary-High-level_amplifications
Caption: used to aid final variant classification. Complete lists of classified variants are available in **Supplementary Data 3**  Click here for additional data file
Genes (11): AJUBA, CSMD1, EPHA3, ERBB3, ERCC2, FLCN, MSI2, PTPRZ1, SMAD4, SYNE1, TP53
